Source: Rummagene, which extracts columns of genes from supplementary tables. Genes are given as human symbols even where the study used another organism, and not in the table's order.

Genes (11): BBS9 C12orf57 C2 C3 C4A C5 C6 C7 C9 PLAC8 SUPT20H
Column: jo5c00321_si_001.pdf-18-Unnamed_0

Paper: PMC12173215
